Gene lists read by software from the paper's tables and supplementary files (Rummagene). Names were converted to human gene symbols, whatever the organism studied; row order is not kept.

Genes (70): ACACB, AP1AR, AP1G1, APEH, ARID3B, ATG13, ATRIP, BICC1, BRMS1, CCDC25, CDHR4, CDIP1, CFL1, CHRNA9, CHRNB1, CKAP5, CRIM1, CYP1A1, DAGLB, DALRD3, DDB2, DHODH, DRAP1, FAM220A, FAM241A, FBLN1, FEZ2, FGF11, FIBP, FLNB, GLT8D1, GMPPB, GNL3, GPX1, HIBADH, HSBP1L1, IFT38, KLHDC8B, KRABD2, MLLT10, MMAB, MON1A, MST1, MUS81, NAA60, NEK4, NICN1, NOG, PRKAR2A, RAC1, RIBC2, RNASE1, SCAMP2, SCFD2, SFMBT1, SIRAL2, SMC1B, STIMATE, TCF21, TIPARP, TLR2, TMEM116, TRIOBP, TXNL4B, UMPS, UPK3A, USP4, WIPI1, ZBTB4, ZNF717
Column: main.nxml-Table_1-Gene

Genes (35): AP1AR, APEH, ATRIP, CCDC25, CDHR4, CHRNA9, CRIM1, DAGLB, DALRD3, FAM220A, FAM241A, FEZ2, FLNB, GLT8D1, GMPPB, GNL3, GPX1, HIBADH, KLHDC8B, MON1A, MST1, NEK4, NICN1, PRKAR2A, RAC1, RNASE1, SCFD2, SFMBT1, STIMATE, TCF21, TIPARP, TLR2, UMPS, USP4, ZNF717
Column: mmc3.pdf-2-Table_1_TWAS_analyses_of_hernia_subtypes_identified_85_novel_genes

Genes (29): ACACB, AP1G1, ARID3B, ATG13, BICC1, BRMS1, CDIP1, CFL1, CHRNB1, CKAP5, CYP1A1, DDB2, DHODH, DRAP1, FGF11, FIBP, HSBP1L1, IFT38, KRABD2, MLLT10, MMAB, MUS81, NAA60, NOG, SCAMP2, TMEM116, TXNL4B, WIPI1, ZBTB4
Column: mmc3.pdf-3-Table_1_Continued

Genes (6): FBLN1, RIBC2, SIRAL2, SMC1B, TRIOBP, UPK3A
Column: mmc3.pdf-4-Table_1_Continued

Paper: PMC12050004
